Paper: PMC8437274
Source: Rummagene, which extracts columns of genes from supplementary tables. Genes are given as human symbols even where the study used another organism, and not in the table's order.

Column: ppat.1009860.s003.docx-0-Gene
Caption: SYBR Green PCR Kits (Qiagen) with specific primers for host and integrated viral genes (**S2 Table**)  Primer Sequences for qRT-PCR.(DOCX)  Click here for additional data file
Genes (14): CCR5, CXCR4, DHX58, ERVW-1, IFIH1, IFIT1, IFIT2, IFIT3, ISG15, OAS1, RIGI, STAT1, STAT2, STAT3

Column: ppat.1009860.s002.docx-0-Antibody
Caption: Calcein Violet 450AM (eBiosciences, San Diego, CA, USA). HCs were stained for surface markers (**S1 Table**)  Description of antibodies used in flow cytometry experiments.(DOCX)  Click here for additional data file
Genes (7): CCR5, CD14, CD163, CD209, CD80, CD86, CXCR4
